Paper: PMC5896562 (part 41 of 67)
Gene lists read by software from the paper's tables and supplementary files (Rummagene). Names were converted to human gene symbols, whatever the organism studied; row order is not kept.

Column: NIHMS882515-supplement-Supp_Table_4.xlsx-GSEA_Genesets_Analyzed-VDAC3
Caption: to annotate differentially enriched biological pathways (Fig. 2b, c, Extended Data Fig. 4, and **Supplementary Table 4a–f**)
Genes (798): ABCA7, ABCC4, ABL1, ABR, ABTB2, ACAA1, ACAD8, ACER3, ACTG2, ACTR2, ACVR1, ADCY6, ADGRB2, ADI1, ADRA1A, AEBP1, AEN, AKAP7, AKT2, AKT3, ALDH18A1, ALDH5A1, ALDH6A1, AMACR, AMD1, AMPD3, ANK3, ANP32A, ANXA11, ANXA6, AP1G2, AP3M1, APC, APOBEC3G, APOD, ARHGAP15, ARL4A, ARPC5, ASB7, ASF1A, ASH2L, ASPH, ATF5, ATP1A1, ATP2A2, ATP6V0D1, ATP6V1H, ATXN2, AURKA, B2M, B3GALNT2, B4GALNT3, BACE2, BARD1, BCAN, BCAT1, BCAT2, BCHE, BCL2, BCLAF1, BCOR, BCS1L, BDH1, BHLHE40, BHLHE41, BIK, BMAL1, BRD4, BRSK2, BTBD3, BTN2A1, BTRC, BUB1, BUB3, BUD31, BZW2, C1R, CABLES1, CAD, CADM1, CALM2, CALM3, CANT1, CARD10, CARD6, CASP8, CBFB, CBX4, CCDC126, CCDC50, CCDC85C, CCHCR1, CCNB2, CCNG1, CCNG2, CCSER2, CD276, CD302, CD46, CD47, CD81, CD9, CDC20, CDC27, CDC42EP4, CDC7, CDCA7, CDCA8, CDH13, CDK1, CDK11A, CDK14, CDK2, CDK6, CDKN1B, CDKN2C, CDT1, CDYL, CEBPB, CEBPD, CECR2, CENPA, CENPU, CEP290, CHAC1, CHCHD4, CHD4, CHMP4A, CHPT1, CHST14, CHST2, CIP2A, CKAP5, CKS1B, CLK2, CLN6, CLOCK, CLSTN1, CNIH1, CNN2, CNPY2, CNTN1, COASY, COL11A1, COL16A1, COL8A2, COL9A2, COMMD7, COPS5, CPE, CPPED1, CRAT, CREM, CRIP1, CRTC3, CRYAB, CSGALNACT2, CSNK1D, CSTB, CTDNEP1, CTSB, CTSH, CUX1, CXCR4, CXXC5, CYB5B, CYP26B1, DAB2, DCAF5, DCAF7, DCT, DDX19B, DDX21, DDX25, DDX27, DEPDC1, DEXI, DFFA, DGKD, DGUOK, DIAPH2, DLAT, DLG1, DMTF1, DNAJA1, DNAJA2, DNAJB4, DNAJB6, DNAJC1, DNAJC9, DOP1B, DPYD, DTNA, DTX3L, DUSP6, DUSP7, DUT, DYNC1I1, E2F8, EBNA1BP2, ECHDC2, EDA, EED, EEF1D, EEIG1, EFNB2, EFS, EGR2, EHHADH, EIF2A, EIF3B, EIF4G2, EIF5A, ELOVL7, ELP2, EMG1, EMP2, ENC1, ENO1, EPB41L1, ERAP1, ERBB3, ERCC8, ERH, ETFDH, ETNK1, EVPL, EXTL3, EZR, F11R, FAAH, FAF1, FAM110A, FAM184B, FARP2, FASN, FBXO28, FBXO3, FBXO5, FER, FGFR1, FGFR3, FHOD3, FIGNL1, FLNA, FLRT3, FLVCR2, FNDC3B, FOXD3, FSCN1, FTL, FURIN, FUT4, FXR2, FYB1, GABRB3, GADD45G, GAR1, GATD3, GBF1, GCC1, GCH1, GCHFR, GFOD1, GGH, GIT1, GLB1L2, GMNN, GNB5, GNG7, GOLGA8A, GOLIM4, GPRC5B, GPSM2, GPT2, GSK3B, GSN, H2AZ1, H2BC3, H3C8, H4C8, HADHA, HAS2, HAUS5, HAUS6, HBEGF, HBG2, HBS1L, HDAC9, HERC1, HERPUD1, HEXB, HIBADH, HJURP, HK2, HLA-C, HMBOX1, HMGA1, HMGB1, HMGB2, HNRNPA3, HSPA6, HTRA2, HYOU1, ICAM1, ICAM3, IDH2, IDI1, IER2, IFIH1, IFRD1, IL10RB, IL12RB2, IL6R, INHA, INSIG2, IRF7, IRS1, IRX3, ISG15, ITGA6, ITGBL1, ITM2B, ITPKA, ITPR1, JAM3, KATNA1, KCNH2, KCNK1, KCNN4, KCNQ5, KDM1A, KDM4B, KHK, KHSRP, KIDINS220, KIF20B, KIF21A, KIF23, KIF2A, KIF3C, KLF4, KLF9, KLHDC4, KLHL22, KLRG1, KNL1, KPNB1, KRAS, LARGE1, LARP7, LAT, LCORL, LDHB, LEPROT, LETM1, LGALS1, LGALS3BP, LIG1, LNPEP, LOXL2, LPAR1, LPAR2, LPIN1, LPL, LRRC49, LRRC57, LTAP1, M6PR, MAN2A2, MANSC1, MAP1B, MAP2K1, MAP2K3, MAP3K11, MAP3K20, MAP3K8, MAP4K2, MAP4K3, MAP4K5, MAPK1, MATN4, MCAM, MCM4, MCM5, MCM7, MDM4, MECOM, MECP2, MED27, MEIS2, MET, MFAP2, MGST1, MIA2, MINDY1, MLF1, MMP11, MMP2, MNS1, MOB4, MOG, MPC1, MPG, MPHOSPH6, MPZL3, MRPL16, MRPL52, MRPS14, MRPS28, MSH5, MSH6, MSRB1, MT1X, MTERF2, MTHFR, MTUS1, MTX1, MUTYH, MVD, MX1, MYCBP2, MYO5A, MZF1, NAA15, NACC2, NARF, NAT1, NDUFA13, NDUFAB1, NDUFAF2, NDUFB10, NDUFC2, NDUFS7, NEDD4L, NENF, NF1, NF2, NFATC1, NFE2L1, NFIA, NFIL3, NFKB1, NFKB2, NFRKB, NHLRC2, NIBAN1, NINJ2, NIPSNAP2, NLK, NNT, NOAZFP, NOP56, NPR2, NR2F2, NRIP1, NRL, NRP2, NT5E, NTN1, NUBP2, NUCB2, NUDT5, NUFIP2, NUP58, OAS1, OGFOD3, OPN3, OTUB1, OTUD3, PA2G4, PABPC1, PAFAH1B1, PAIP1, PAK1, PARP3, PARP8, PAX6, PBX1, PCBP2, PCDHGC3, PCM1, PCOLCE, PDE8A, PDK3, PELI1, PER1, PEX11G, PEX13, PFKFB3, PFKM, PGAP1, PGAP4, PHF12, PHF13, PHF21A, PHLPP1, PHYH, PI4KB, PICK1, PIDD1, PIERCE1, PIGS, PIK3CD, PITRM1, PKDCC, PKN3, PKP2, PLA2G4B, PLAAT3, PLCL1, PLEKHA1, PLIN5, PLK1, PLOD2, PLPP1, PLPP3, PLXNB1, POLDIP3, POLR2A, POM121, PPFIA1, PPIE, PPIF, PPM1B, PPP1R15A, PPP1R3B, PRAME, PRC1, PREX1, PRKCA, PRKD3, PRKDC, PRMT7, PROM1, PRRC2A, PSENEN, PSMC2, PSMC3, PSMC6, PSMD1, PSMD8, PSMD9, PSME2, PSME4, PSMF1, PSMG4, PTP4A2, PTPA, PTPN1, PTPN11, PXDN, PYCR1, RAB5C, RACGAP1, RAD51, RANBP1, RAPGEF2, RARRES2, RASAL1, RASSF1, RBM15, RBM38, RBMX, RBX1, RCBTB2, RCC1, RECQL4, RELL1, REPS2, RER1, RFX2, RHOG, RIOK3, RIT1, RNASE1, RNASE4, RNASEH2A, RND3, RNF187, RNF6, RNGTT, ROM1, ROR1, RPAIN, RPL10A, RPL3, RPL5, RPL6, RPL7L1, RPS27A, RPS4X, RRAGA, RRP1B, RUNX1, RXRA, SAE1, SAFB2, SALL1, SAT2, SBNO1, SCD, SCG5, SCP2, SDHA, SEC61A1, SELENOP, SELENOS, SEMA5A, SERBP1, SERINC5, SERPINE2, SERTAD1, SF3B1, SFPQ, SHC1, SHMT1, SHROOM2, SIDT2, SIRPA, SIVA1, SKIL, SLBP, SLC11A2, SLC16A3, SLC22A23, SLC25A17, SLC25A37, SLC2A1, SLC30A5, SLC30A9, SLC35A2, SLC35B4, SLC35E2B, SLC39A9, SLC6A6, SLC6A8, SLC9A6, SLC9B2, SMAD5, SMARCA4, SMARCA5, SMARCC1, SMC2, SMC4, SMC5, SMIM8, SMPDL3B, SMURF2, SNAP23, SNN, SNRNP200, SNRNP70, SNRPA1, SNTB2, SNX14, SNX19, SNX9, SOCS2, SOD1, SORL1, SP100, SPATA2L, SPG21, SPIN1, SPNS2, SPRED2, SPRY2, SPTBN2, SRD5A1, SRD5A3, SRI, SRM, SRP19, SRP9, SRR, SRRM2, ST3GAL5, ST3GAL6, STAG2, STAT1, STAT3, STAU1, STK32A, STK36, STK38, STOX2, SUMO3, SUN1, SUPV3L1, SYNGR1, TADA3, TAF4, TENT4A, TESK2, TFAP2A, TGFBR3, TGIF2, THBS1, THBS2, THRAP3, TIA1, TIMELESS, TIMP3, TIMP4, TIPARP, TK1, TM4SF1, TM7SF3, TMEM267, TMEM33, TMEM50A, TMSB10, TMT1A, TMX3, TNC, TNFAIP3, TNFRSF10B, TNFSF10, TNS3, TOMM20, TOMM22, TOMM70, TP53, TP53I11, TPD52L2, TRA2B, TRAK1, TRIB1, TRIB3, TRIM2, TRIM22, TRIM24, TRIM25, TRIM27, TRIM28, TRIM44, TRIM6, TRIP6, TSPAN7, TSPAN9, TTC39A, TTLL5, TUBA4A, TUBGCP3, TUFM, TULP4, UACA, UBE2S, UBE2V2, UBR3, UBR4, UBR7, UCHL1, UGCG, UGDH, ULK2, UPF3B, USF1, USP3, USP39, USP9X, UTP3, VAMP3, VBP1, VMP1, VOPP1, VPS9D1, WDR13, WFDC1, WFS1, WNT3, XRCC3, YTHDF2, YWHAZ, ZC3H11A, ZFP36L2, ZFP69, ZFP82, ZMYND8, ZNF112, ZNF117, ZNF140, ZNF142, ZNF157, ZNF174, ZNF177, ZNF185, ZNF239, ZNF335, ZNF395, ZNF526, ZNF532, ZNF593, ZNF608, ZNF91, ZNRD2, ZWILCH

Column: NIHMS882515-supplement-Supp_Table_4.xlsx-GSEA_Genesets_Analyzed-SCP2
Caption: to annotate differentially enriched biological pathways (Fig. 2b, c, Extended Data Fig. 4, and **Supplementary Table 4a–f**)
Genes (777): ABAT, ABHD10, ABHD4, ACACB, ACBD4, ACKR3, ACOX1, ACTL6A, ACTN1, ACTN4, ACYP2, ADD2, ADORA2A, AGPAT4, AGRN, AHR, AKT3, ALAS1, ALCAM, ALDH18A1, AMOTL2, ANKRD12, ANKRD27, ANLN, ANTKMT, ANTXR2, ANXA2, AOPEP, AP1G1, AP4S1, AP5Z1, APEX2, APOD, APPBP2, ARAF, AREL1, ARF4, ARG2, ARHGAP10, ARHGAP19, ARHGAP45, ARID2, ARL6IP1, ARPC1B, ASB2, ASS1, ATG10, ATG7, ATP1A1, ATP2A3, ATP5F1A, ATP5MC3, ATP6V1A, ATP6V1B2, ATP6V1H, ATXN10, B3GNT5, BAK1, BANF1, BARD1, BCAT2, BCL11A, BCL2, BCL6, BID, BIN1, BIRC3, BIRC5, BPTF, BRCA1, BTG1, BTN2A1, BUD31, C2, CALM3, CALML4, CALR, CARHSP1, CARS1, CASK, CASP4, CASP9, CAT, CCDC93, CCN1, CCNB2, CCND1, CCNE2, CCNF, CCPG1, CD36, CDC23, CDC25A, CDC37, CDC40, CDC7, CDC73, CDK1, CDK11B, CDK7, CDS1, CDV3, CEBPG, CENPN, CEP135, CEP43, CEP55, CEP95, CERCAM, CERK, CERT1, CETN2, CHAD, CHD7, CHMP1A, CHMP2A, CHMP7, CHRNA5, CHST12, CHSY1, CIART, CIRSR, CISD2, CLDN7, CLEC16A, CLTB, CLTRN, CNOT6, COA8, COL2A1, COL6A1, COL6A2, COL9A3, COQ7, COQ8B, COX5B, COX7A2L, CRABP2, CRIP2, CRKL, CRYAB, CRYM, CSE1L, CSNK1D, CSNK1E, CSNK1G2, CSTF2, CTBP2, CTH, CTSF, CTSL, CUL3, CUTA, CYC1, CYCS, CYRIA, CYTH2, CYTH3, DAB2, DAXX, DBP, DCBLD1, DCPS, DCXR, DDIT3, DDOST, DDR2, DDX1, DDX20, DDX21, DEK, DEPDC1B, DERL2, DFFB, DGCR2, DGCR6, DGUOK, DHCR24, DHFR, DHRS2, DKC1, DKK3, DMPK, DMTF1, DNAJB4, DNAJB9, DNAJC17, DNAJC18, DNAJC9, DNALI1, DNASE1, DOP1A, DPF2, DST, DTNBP1, DUSP1, DUSP9, DYNC1LI2, E2F1, E2F4, EBP, ECI2, ECT2, EDEM3, EDF1, EEIG1, EFNB2, EGLN1, ELK3, ENC1, ENPP1, ENPP2, ENTPD6, ERF, ERI2, ESD, ESPL1, ESYT2, ETV4, EVI5, EXO1, F8, FADS1, FAM184A, FAM219A, FAM222A, FAM91A1, FANCD2, FASTKD2, FBLN1, FBP1, FBRSL1, FBXO21, FBXO25, FBXO41, FDFT1, FDPS, FGF7, FGFR3, FHL2, FJX1, FLOT1, FOXJ2, FOXM1, FRZB, FZD7, G3BP1, GABARAP, GADD45A, GALNT3, GALNT7, GAREM1, GATAD2A, GATD1, GBA2, GBE1, GCA, GCLC, GET1, GFUS, GGH, GLA, GLIS2, GM2A, GNA12, GNAQ, GPC6, GPR155, GPR162, GPR37, GPS1, GPX4, GRB10, GRHL1, GRINA, GRWD1, GSK3B, GSN, GSTA4, GSTZ1, GTF2E1, H1-2, H1-5, H2AX, H2AZ1, H4C9, HAPLN1, HAS3, HASPIN, HDAC1, HDAC4, HDGF, HES1, HES6, HEYL, HIP1, HIPK3, HMGCR, HMGCS1, HMGN4, HMMR, HNRNPDL, HSPA2, HSPB3, HSPD1, HSPE1, IFI16, IFI6, IFITM2, IFNGR2, IFTAP, IGF1R, IGFBP2, IGFBP5, IGFBP7, IKBIP, IL4R, ILF2, INAVA, INPP4B, IPO8, IQGAP3, IRF4, ITGBL1, ITM2B, ITPA, JARID2, JAZF1, JPT1, JUN, KANK1, KCNAB3, KCNH2, KDELR2, KDM6A, KHDC4, KIAA0930, KIF22, KIF5A, KIFC3, KLF11, KLF7, KLF9, KLHL21, KLHL24, KMO, KPNA6, KRR1, KTN1, L2HGDH, LAMB1, LAMP2, LAT, LBH, LDLR, LGALS8, LIG1, LIMCH1, LIMK2, LIN7C, LLGL1, LMNB1, LOXL3, LPL, LRBA, LRCH3, LRP8, LRR1, LRRFIP1, LTBP1, LUM, LY96, LYPD3, LYST, M6PR, MACC1, MAN1B1, MAP2K2, MAP3K11, MAP3K20, MAP6, MAPK1, MAPK11, MAPK3, MAPK6, MAPKAPK2, MAPKAPK3, MAPRE2, MARCKSL1, MARK3, MARS2, MBIP, MBOAT7, MCC, MCL1, MCM5, MDFI, MED25, MED28, MED4, MED6, METTL17, METTL25B, MGST1, MICB, MID1IP1, MIF, MIPEP, MKNK2, MLLT11, MNAT1, MRPL12, MRPL42, MRPS11, MRPS18B, MT1E, MTCH2, MTHFD2, MTIF2, MTOR, MTUS1, MVD, MYC, MYO1D, MYO1E, N4BP2, NACA, NAMPT, NAP1L1, NBN, NCOA3, NDUFA9, NDUFB5, NDUFS1, NEDD9, NEU1, NF1, NFIB, NFKB1, NFKBIZ, NHERF1, NIN, NIPBL, NME1, NMT1, NOC3L, NPM1, NPTN, NR3C1, NR4A1, NR4A2, NRARP, NRTN, NSD1, NT5DC1, NUAK1, NUCB1, NUF2, NUP107, NUP153, NUP155, NUP214, NUP37, NVL, NXPE3, OGG1, ORC6, OXLD1, P3H4, P4HTM, PAFAH1B3, PAG1, PAICS, PAK2, PBK, PBRM1, PCCA, PCLAF, PCM1, PCNA, PCSK7, PDCD6, PDE4B, PDGFD, PDK4, PDLIM5, PDS5B, PDXK, PEG10, PELP1, PER1, PEX12, PEX14, PEX6, PFKP, PGAP3, PGGHG, PGRMC2, PGS1, PHF21A, PHF5A, PHF8, PI4K2A, PI4KB, PIAS1, PIK3R1, PIK3R4, PIM1, PIP5K1A, PITPNC1, PKD2, PKP2, PLA2G12A, PLA2G4A, PLBD1, PLEK2, PLEKHG1, PLIN3, PLK1, PLP1, PLPBP, PLPP3, PLSCR1, PLSCR3, PMP22, PNO1, PNPLA3, PNPLA8, POLA1, POM121, PPA1, PPIA, PPIF, PPP1R18, PPP1R7, PPP2CA, PPP6C, PPRC1, PRDX1, PRDX2, PRKAR2B, PRKCD, PRKRA, PROSER2, PRRC2C, PRRG1, PRUNE1, PSMA1, PSMB7, PSMC3, PSMC3IP, PSMC4, PSMD1, PSMD10, PSMD9, PSME3, PTGES3, PTGR2, PTK2B, PTPN11, PTPN14, PTPN4, PTPRS, PUS10, PWWP2B, QDPR, RAB11FIP2, RAB11FIP5, RAB5A, RABAC1, RABGAP1, RABGEF1, RAD1, RAD51AP1, RAD9B, RAI14, RAMP1, RANGRF, RAP2C, RAPGEF4, RASSF5, RBAK, RBM3, RBMS1, RELCH, RESF1, RETREG1, RHBDF2, RHOBTB3, RIPK2, RIPOR1, RLF, RNASEH2C, RNF122, ROCK1, RPL10A, RPL13, RPL23A, RPL34, RPS27A, RPS28, RPS6KA5, RRAGA, RRAS2, RRN3, RRP8, RTCB, RTN2, RTN4R, RUNX2, S100A13, S100A4, SACM1L, SALL1, SAT1, SBNO1, SCFD2, SDC3, SEMA3B, SEPHS2, SERINC2, SERPINE2, SERTAD1, SERTAD3, SESN1, SETD7, SFMBT2, SFT2D2, SGK1, SGPL1, SH3BGRL, SIK1, SIM2, SIPA1, SIRPA, SIRT6, SKIL, SLC16A1, SLC16A4, SLC17A5, SLC1A3, SLC22A4, SLC26A4, SLC2A1, SLC30A4, SLC39A10, SLC43A1, SLC4A2, SMARCC1, SMO, SMPD1, SMPDL3B, SNRPA, SNRPB2, SNRPG, SNX10, SOAT1, SOCS6, SOD1, SORL1, SOX2, SOX4, SP110, SPG7, SPON1, SPRYD3, SPTBN2, SPTLC1, SPTLC2, SQSTM1, SRM, SRP14, ST6GALNAC2, ST6GALNAC4, STAG1, STAT6, STC1, STK11IP, STK36, STK4, STT3B, SUB1, SUGP2, SUOX, SUPT4H1, SUPT7L, SUZ12, SYMPK, SYNGR1, TACC1, TAF4, TAF4B, TAMM41, TAP2, TBC1D4, TBK1, TBX15, TCEAL1, TCEAL4, TET2, TFAP2A, TFCP2, TFRC, THAP2, THEMIS2, TIAM1, TIMELESS, TIMM9, TIMP1, TIMP2, TLR6, TMBIM1, TMED10, TMEM131L, TMEM135, TMEM268, TNFAIP8, TNFRSF11A, TNFRSF12A, TNFRSF1A, TNFRSF21, TOP2A, TOP2B, TP53, TP53BP2, TPP1, TPX2, TRAK2, TRIB1, TRIB3, TRIM22, TRIM26, TRIM44, TRIP11, TSHZ1, TSPYL2, TSR1, TST, TTC7B, TTK, TUBA1A, TUBE1, TXN, TYMS, TYRO3, UBE2K, UGP2, UHMK1, UHRF1, USP12, VARS1, VASP, VHL, WDR12, WDR46, WDR59, WIPF1, WIPI1, WIZ, XBP1, ZBTB33, ZBTB45, ZC3H13, ZCWPW1, ZDHHC5, ZFP36L1, ZHX2, ZMYND19, ZNF136, ZNF174, ZNF189, ZNF283, ZNF365, ZNF37A, ZNF530, ZNF555, ZNF846

Column: NIHMS882515-supplement-Supp_Table_4.xlsx-GSEA_Genesets_Analyzed-TIMM17B
Caption: to annotate differentially enriched biological pathways (Fig. 2b, c, Extended Data Fig. 4, and **Supplementary Table 4a–f**)
Genes (754): ABCB9, ABCC1, ABL1, ABLIM3, ACACA, ACBD5, ACKR3, ACLY, ACOT1, ACSL1, ACSL3, ACTG2, ACTL6A, ACTR2, ADARB2, ADCY6, ADCY7, ADD1, ADM, ADRA2B, AFG2A, AGPAT2, AHSA1, AIDA, AIFM1, AIMP1, AKAP10, AKAP19, AKT1S1, AKT3, ALDH18A1, ALDH1B1, ALKBH3, AMIGO1, ANGPTL4, ANXA1, ANXA13, APBB1, APOC1, APOC2, APOE, ARAP2, ARFGAP3, ARG2, ARHGEF11, ARL4A, ARPC3, ASF1A, ASH1L, ASNS, ASPM, ATF6, ATG5, ATL1, ATM, ATN1, ATP2A1, ATP8B1, ATRX, B3GALNT1, BAALC, BACH1, BAG4, BARD1, BCAS2, BCAT1, BDH2, BEND7, BIN1, BIRC5, BLM, BMP1, BMP2, BMP2K, BNIP3L, BOLA3, BTG2, BUB1, C11orf96, CALCOCO2, CALM1, CALR, CALU, CARD19, CARM1, CASKIN2, CASP2, CASP7, CBLB, CBX5, CCDC90B, CCNB1, CCNB2, CCNG2, CCSER2, CD33, CD58, CD68, CDC123, CDC20, CDC25C, CDC42, CDC42BPA, CDC45, CDC7, CDCA7L, CDH11, CDH13, CDK14, CDK2, CDK4, CDK5R1, CDKL5, CDKN2A, CEBPG, CENPM, CERS2, CERS4, CFDP1, CFL1, CHADL, CHD9, CHEK2, CHMP3, CHPT1, CHST2, CIRBP, CKS2, CLDN11, CLDN15, CLGN, CLIC4, CLTB, CMAS, CNN3, CNOT12, COA7, COASY, COL4A5, COL5A2, COQ2, COX5A, COX7A2L, CPM, CPPED1, CPSF7, CRABP2, CREB3L2, CRIP1, CRYZ, CSE1L, CTCF, CTNNA1, CTNNB1, CTSO, CUL2, CUX1, CXCL16, CYB5A, CYP1B1, DAGLB, DAZAP1, DCPH1, DCX, DDAH2, DDIT3, DDX50, DEAF1, DECR1, DENND1A, DGCR8, DGKA, DGUOK, DHX8, DIAPH3, DLG4, DNA2, DNAJB1, DOCK11, DOK4, DPH6, DPYSL2, DSC2, DST, DTNA, DTYMK, DYNC1I2, DZIP3, E2F1, E2F2, E2F7, E2F8, EDIL3, EFNA1, EIF2B4, EIF4G1, EIF5, ELL2, ELMOD2, ELOA, ELP6, EML3, EMP3, ENAH, ENTPD5, EPB41, EPHA2, EPHX1, EPHX2, EPOR, EPRS1, ERCC4, ESCO2, ETFB, EXO1, EXOC5, EXOSC8, EZH2, F11R, F5, FADS1, FADS2, FAM110A, FAM131B, FAM3C, FAM50A, FAR2, FBN1, FBXL2, FBXL5, FBXW7, FCHSD2, FGFR1, FH, FHOD1, FKBP7, FKBP8, FLNB, FNBP4, FNDC4, FOSL1, FOXF1, FOXM1, FSCN1, FSTL1, FUCA1, FXYD3, FXYD6, GAB1, GAB2, GADD45G, GALK2, GASK1A, GASK1B, GATB, GATM, GBP1, GEM, GGCT, GJA1, GJB1, GLCE, GLMN, GLS, GLUL, GM2A, GNB4, GNG2, GNL3, GNS, GPAA1, GPAM, GPATCH4, GPNMB, GPR176, GPSM1, GPX3, GTF2H2, GTF3C6, HBP1, HDLBP, HEBP2, HELLS, HEY1, HIPK3, HK2, HLA-A, HLA-F, HMGB2, HNRNPDL, HNRNPU, HPCAL1, HPRT1, HPSE, HSD17B4, HSD17B7, HSP90B1, HSPA1A, HSPA4, HSPA4L, HSPB1, HVCN1, ID2, ID4, IDH1, IGF2BP3, IGFBP5, IKBKG, IL1RAP, IL6R, IMP4, IMPDH2, INIP, IQCB1, IQGAP1, IRF1, IRF4, IRS2, ISG20, ISOC1, IST1, ITGA7, ITGB1, ITGB5, ITM2B, JADE1, KANK1, KATNA1, KATNBL1, KEL, KIDINS220, KIF2C, KIF5B, KLF3, KLF5, KLHL20, KLHL36, KLHL7, KLK6, KLRG1, KMO, KNL1, KPNA3, KPNA5, KREMEN1, LAMC1, LARGE1, LARS1, LASP1, LBR, LCP1, LGALS1, LGALS8, LIN7A, LLGL2, LMAN2L, LMNA, LPAR1, LPCAT1, LPCAT4, LPIN1, LPP, LPXN, LRP2, LRP4, LRWD1, LSM2, LY6E, MACROD1, MAD2L2, MAGI1, MAK16, MAL, MAMDC4, MAOA, MAP1LC3B, MAP2K1, MAP3K2, MAP3K20, MAP4K1, MAP4K4, MAPK10, MAPK11, MAPK14, MAPK3, MAPRE2, MBD2, MCCC2, MED7, MEGF8, MEX3D, MICALL1, MIS12, MKNK1, MKRN1, MLLT11, MMP11, MNAT1, MORC4, MOV10, MPHOSPH6, MRPL12, MRPS26, MRPS6, MSH2, MTFR2, MTHFR, MTMR9, MX1, MYBL2, MYC, MYO1C, MYO5C, MYOM1, MYRF, NAA15, NAB1, NAMPT, NAT9, NCAPG, NCAPH, NCBP3, NCOA3, NDUFA10, NDUFA7, NDUFB2, NDUFV2, NEK4, NET1, NEU1, NF1, NFE2L1, NFKBIZ, NHERF1, NIBAN1, NIPSNAP1, NIPSNAP3A, NKTR, NMI, NMT1, NOAZFP, NOB1, NOMO1, NPM1, NRAS, NRTN, NSD3, NT5E, NUDT1, NUDT11, NUDT5, NUMA1, NUP133, NUP153, NUP205, NUP88, NUP98, OBSL1, ODC1, OGA, OGDH, OGG1, OLA1, OLIG2, OSTC, OTUD7B, OXNAD1, P2RX4, P4HTM, PATJ, PBXIP1, PCCB, PCMTD2, PCNA, PDCD4, PDCD7, PDE4B, PDK1, PDK2, PDLIM7, PDPK1, PEA15, PEMT, PEX12, PEX13, PEX16, PFKFB3, PGK1, PHF13, PHLDA3, PHTF1, PIK3R1, PIK3R2, PIN4, PKMYT1, PLA2G15, PLAGL2, PLEKHJ1, PLEKHO1, PLS1, PMVK, PNMA2, POLG2, POR, PPCS, PPDPF, PPIL1, PPM1G, PPP1CC, PPP1R9A, PPP2R5C, PRDX4, PREP, PREX1, PRKACA, PRKAR2A, PRKCD, PRKCE, PRKD1, PRNP, PROS1, PRPS2, PRR11, PRUNE2, PSENEN, PSMA1, PSMC4, PSMC5, PSMD10, PSMD11, PSMD14, PSMD2, PSME3, PSMG2, PSMG4, PSPC1, PSRC1, PTCD3, PTGDS, PTN, PTP4A1, PTPN3, PTPN4, PUF60, PXDN, RAB11FIP3, RABEP1, RABGAP1, RACGAP1, RACK1, RAP1GAP2, RARA, RASA1, RB1CC1, RBM8A, RBMS1, RBMS3, RBPJ, RELA, RELL1, RFNG, RFX2, RGS14, RHEB, RHOA, RICTOR, RIGI, RIMS3, RIPK4, RIT1, RMND1, RNASE1, RND1, RND3, RNF11, RNF123, RNF138, RNF139, RNF170, RNF40, RPL10, RPL10A, RPL13A, RPL35, RPL35A, RPL5, RPLP0, RPS21, RPS23, RPS25, RPS29, RPS6KB2, RRAGC, RRM2, SAMD4A, SAT1, SCIN, SCN9A, SDC1, SDC2, SEC24D, SELENOP, SEMA3D, SEPSECS, SERP1, SET, SETMAR, SFPQ, SHBG, SHCBP1, SIK1, SKP2, SLC22A23, SLC25A40, SLC26A11, SLC30A4, SLC35B2, SLC38A1, SLC39A14, SLC44A2, SLC4A3, SLC5A6, SLC6A9, SLFN12, SMAD1, SMC4, SMG1, SMOC2, SMURF2, SNN, SNPH, SNRPA1, SNX5, SOCS3, SOCS7, SOD1, SOX4, SP3, SPON1, SPPL3, SPRED1, SPRTN, SPRY2, SPRYD7, SQOR, SRCIN1, SREBF1, SRF, SRI, SRP19, SRPK1, SRSF1, SRXN1, SSH3, SSPN, STAT3, STK11, STK24, STMP1, STOM, STX16, STX5, STXBP1, SUCLG2, SUSD1, SYNJ2, TADA3, TAF5, TANGO6, TAP1, TASP1, TBC1D9, TBCA, TCAF1, TCEA1, TCF7, TECR, TERF1, TGOLN2, THBS2, THUMPD1, TIA1, TIAM1, TICRR, TJP2, TKFC, TLE1, TLE2, TLE5, TLR2, TMEM131L, TMEM158, TMEM201, TMEM53, TMEM79, TMPO, TMT1A, TNFSF10, TOMM22, TOMM70, TOP3A, TOR1A, TOX, TP73, TPT1, TRA2A, TRADD, TRAPPC6A, TRIM25, TSC22D1, TSC22D3, TSPAN8, TTK, TTYH1, TUBE1, TUBG1, TUFT1, TULP4, UBA1, UPF1, USP1, USP39, VAMP5, VCL, VCP, VIM, WASHC2C, WASL, WDFY2, WDHD1, WFS1, WRNIP1, XRCC2, YBX3, YDJC, YTHDF1, YWHAG, YWHAH, ZBTB14, ZBTB7A, ZC3H12A, ZDHHC9, ZFP91, ZHX2, ZMYM2, ZNF101, ZNF117, ZNF225, ZNF226, ZNF263, ZNF667, ZNF84, ZW10, ZYG11B

Column: NIHMS882515-supplement-Supp_Table_4.xlsx-GSEA_Genesets_Analyzed-ATP5C1
Caption: to annotate differentially enriched biological pathways (Fig. 2b, c, Extended Data Fig. 4, and **Supplementary Table 4a–f**)
Genes (767): AASDHPPT, ABCA2, ABCC4, ABCD4, ABTB2, ACACB, ACADS, ACO1, ACO2, ACP2, ACSS3, ACTR1A, ACVR1B, ACYP1, ADCY8, ADRA1A, ADRM1, AGO4, AK3, AKT1S1, ALDH2, ALDH7A1, AMMECR1L, AMOT, ANG, ANK3, ANKRD40, AP1S1, AP3D1, APH1A, APOD, AQP6, ARAP2, ARFGAP2, ARHGAP5, ARHGDIB, ARHGEF12, ARID5B, ARK2N, ARL2BP, ARL6IP1, ARMCX1, ARPC2, ARSJ, ART3, ASB9, ATF3, ATF4, ATP2C1, ATP5ME, ATP5MF, ATP6V1A, ATP6V1B1, B4GALT1, B4GALT7, BAALC, BACH1, BAK1, BAMBI, BCAS2, BCDIN3D, BDH2, BEX2, BHLHE41, BICD1, BIN1, BIRC5, BLMH, BLOC1S1, BLTP1, BLVRB, BPNT2, BRCA1, BRIP1, BST2, BTG1, BTG2, BTG3, C1D, C1orf198, C2CD5, C5, C5orf22, CACNB3, CALCOCO2, CAMK2D, CAMKK2, CAMLG, CANX, CARS1, CASP10, CASP8AP2, CBL, CBX4, CCDC59, CCDC88C, CCN2, CCNB1, CCND1, CCT3, CCT6B, CDC23, CDC42, CDC42BPB, CDC42EP2, CDC6, CDCA7, CDH3, CDH8, CDK2AP1, CDK3, CDK6, CDK9, CDKN1C, CDKN3, CDPF1, CDR2L, CELF2, CENPF, CENPI, CENPK, CENPQ, CENPW, CEP170, CEP290, CEP57, CEP68, CERS6, CFAP298, CHD7, CHML, CHMP5, CHRNA5, CIB1, CKAP2L, CLCC1, CLCN4, CLIC1, CMTM6, CNDP2, COL12A1, COL18A1, COMMD9, COPS5, COPS9, CORO1C, COX11, CPE, CPNE1, CPT1A, CREBZF, CRY1, CSNK1A1, CSNK2A1, CSNK2A2, CSRNP2, CTDSP2, CTNNA1, CTPS2, CTSC, CUTC, CUX1, CYB5B, CYP2J2, CYTH2, DAG1, DAP3, DBP, DBR1, DDHD2, DDOST, DDX42, DENND3, DENND5A, DERL1, DERL2, DESI1, DGKI, DNAAF2, DNAJB12, DNAJB14, DNAJB5, DNAJB6, DNAJC7, DOP1B, DPAGT1, DPM1, DPYSL3, DPYSL5, DRC8, DSG2, DSTN, DUSP2, DUSP5, DYNC1I2, DYSF, E2F5, E2F6, ECE2, ECSIT, EFHD1, EFTUD2, EGR1, EIF2S1, EIF3G, EIF3H, EIF3K, EIF4E, ELOC, ELOVL2, EMP3, ENO1, ENOPH1, ENSA, EPN1, EPS15, ERAP2, ERBB2, ETAA1, ETFA, ETFDH, EVL, FAM107B, FARSA, FBL, FBN2, FBP1, FCRLA, FDX1, FLNA, FLNB, FOSB, FOXC1, FOXD2, FOXD3, FOXF1, FOXO3, FXYD3, GADD45G, GALK1, GALNT3, GALNT7, GGH, GINS3, GIPC1, GJB1, GJB2, GLUL, GLYR1, GNAO1, GNAS, GNG12, GORASP1, GP5, GPATCH4, GPCPD1, GPD1, GPHN, GPRASP2, GPSM3, GPX1, GPX4, GSDMB, GSK3B, GSPT1, GSTP1, GTF2A2, GTF2E2, GTF2H1, GYG2, H2AC17, H2AZ2, H2BC12, H2BC21, H2BC9, H4C11, HAPLN1, HAS2, HDAC9, HELZ, HERPUD1, HES1, HGS, HIC2, HIP1, HIP1R, HK1, HLA-B, HMGB1, HMGCL, HMGXB3, HMMR, HMX1, HNRNPA1, HNRNPAB, HOGA1, HOMER1, HOXA10, HRAS, HS6ST1, HSP90B1, HTRA2, IARS1, ICAM3, IFIT1, IFITM3, IFNAR2, IFT81, IGF2BP3, IGFBP5, IKBKG, IL10RB, IL7R, ING4, IRAK1, IRF7, IRS2, ITGB3, ITGB5, ITGB8, ITPR1, ITPR3, IVNS1ABP, JDP2, JPH1, JPT1, JUN, KALRN, KCNJ3, KCNMB3, KCTD12, KDM7A, KHDRBS1, KIF11, KIF14, KIF3A, KIF5A, KIFC3, KLC1, KLF6, KNL1, KPNA2, KREMEN2, KRR1, LASP1, LDHA, LGALS3, LGALS8, LIFR, LIME1, LIMK1, LLGL2, LMNB1, LRP11, LRP4, LRP8, LRRC23, LSS, LUM, LY6E, LYN, LZTR1, M6PR, MACF1, MACROH2A1, MAN2C1, MAP2K2, MAP2K3, MAP3K7, MAP4, MAP4K2, MAP4K4, MAP4K5, MAPK7, MAPRE2, MAPT, MARF1, MARS2, MAST2, MATN2, MBD3, MBIP, MBP, MCM10, MCM3AP, MCM5, MCM8, MED10, MED4, MEF2C, MEPCE, MET, METTL1, MFSD6, MICAL1, MID1, MKI67, MMD, MMP14, MOAP1, MORF4L2, MRPL10, MRPS18B, MT2A, MTERF1, MTF1, MTHFD2, MTURN, MYH10, MYH9, MYO5B, MYO6, MYOM1, NAA50, NADK2, NARF, NCBP1, NDRG1, NDRG4, NDUFA8, NDUFB3, NDUFB6, NDUFS2, NEDD9, NEMP1, NEU3, NEURL2, NFE2L1, NFE2L2, NFE2L3, NHERF2, NLK, NLN, NME1, NOMO3, NOP53, NOSIP, NPNT, NR0B1, NRBP1, NRIP1, NRXN1, NTHL1, NUDT17, NUDT5, NUP85, ORC5, ORMDL1, OSMR, OTULINL, PAAF1, PAK5, PAPSS1, PAQR4, PASK, PAX6, PBX1, PCID2, PCMTD1, PCNT, PCSK6, PCYT2, PDCD11, PDCD4, PDE4B, PDGFD, PDLIM5, PER1, PEX10, PEX11A, PEX14, PEX19, PFDN1, PFN1, PGGT1B, PGM1, PHLDB1, PIGA, PIK3CA, PIK3R1, PIK3R2, PIK3R3, PIMREG, PIP4K2B, PIR, PKIA, PKMYT1, PLA2G15, PLBD1, PLEKHA3, PLEKHO1, PLPP1, PLXNC1, PMAIP1, PML, PMPCA, PNN, PNO1, POGLUT2, POLL, POLR3G, PPP1R12B, PPP1R7, PPP2R5B, PPP6C, PRC1, PRCP, PRDM2, PRDX3, PRIM2, PRKAB2, PRKACB, PRKCA, PSAT1, PSMB10, PSMC5, PSMC6, PSMD11, PSMD12, PSTPIP2, PTCHD1, PTPRK, PTPRZ1, PTS, PWP1, PXDN, PYCARD, PYCR1, QTRT2, RAB4A, RAB5C, RAD51C, RAD51D, RAE1, RALB, RALY, RANBP2, RAP1B, RARB, RASSF2, RBBP8, RBM14, RCBTB2, RCC1, RECK, REPIN1, RESF1, RETREG2, RFC4, RGMB, RGS16, RHBDD3, RHNO1, RIOK3, RNF122, RPF1, RPGR, RPL18, RPL27A, RPL3, RPL4, RPN1, RPS14, RPS6KA4, RPS6KA5, RRAS2, RRBP1, RUVBL2, RYBP, S100A10, S100A6, S1PR2, SAR1A, SAR1B, SATB1, SCARB1, SCARB2, SCN1B, SCPEP1, SDC1, SDC4, SEC11C, SEC24B, SEC61B, SEMA3B, SEMA3E, SERPINE2, SESN3, SET, SFMBT1, SFRP1, SGPL1, SH3BGRL, SH3BGRL2, SH3YL1, SHLD1, SINHCAF, SIRPA, SLC12A4, SLC16A6, SLC19A2, SLC1A1, SLC1A5, SLC25A1, SLC2A1, SLC2A3, SLC30A5, SLC3A2, SLC44A2, SLC4A7, SLC6A6, SLC6A8, SLC7A6, SLITRK1, SLX9, SMAD3, SMARCA2, SMC3, SMC4, SMG1, SMIM15, SMPDL3B, SNAP23, SNAPC3, SNRPB, SNX11, SNX18, SNX7, SNX9, SOS2, SOX2, SOX7, SP1, SPARC, SPATA7, SPC24, SPP1, SPRED2, SPRYD7, SQOR, SREK1, SRGAP2, SRP54, SRP68, SRSF2, SRSF5, SRSF8, SSNA1, ST6GAL1, STC1, STK10, STK3, STK32A, STK38, STK39, STK4, STT3A, STX5, SUZ12, SYNM, SYNPO, SYNRG, SYTL4, TAF6, TANK, TAOK1, TAPBP, TARS1, TBC1D24, TBC1D8B, TBX2, TCAF1, TCERG1, TCF20, TCF7L2, TEP1, TERF2, TESK2, TFAM, TFDP1, TFPI2, TGFBR1, THBS1, TIA1, TIMM17A, TIMP1, TK1, TLE1, TMEM109, TMEM126A, TMEM131L, TMEM158, TMSB10, TNFAIP3, TNFSF13, TNPO1, TNS3, TOB2, TOMM22, TOX4, TP73, TPR, TRAF2, TRAF7, TRIM22, TRIM24, TRIM27, TRIM34, TRPS1, TSC2, TSPAN17, TTC3, TTF2, TTK, TUBG1, TUBGCP4, TUBGCP6, TVP23B, TXLNG, TXN, TXNIP, UBAC1, UBC, UBE2N, UBE2O, UBE2S, UBE2V1, UBP1, UCHL1, UCHL5, UCN, UNC119, UNG, UNK, VAMP4, VCAN, VDR, VEZF1, VHL, VIM, VPS28, VPS45, VPS54, VWF, WARS1, WIPF1, WWC2, WWTR1, XPO1, XPOT, XRCC5, YAF2, YTHDC2, YWHAH, ZBTB20, ZBTB7B, ZCCHC2, ZDHHC3, ZDHHC7, ZMIZ1, ZNF189, ZNF280C, ZNF32, ZNF445, ZNF451, ZNF639, ZNF827

Column: NIHMS882515-supplement-Supp_Table_4.xlsx-GSEA_Genesets_Analyzed-GSTZ1
Caption: to annotate differentially enriched biological pathways (Fig. 2b, c, Extended Data Fig. 4, and **Supplementary Table 4a–f**)
Genes (769): ABCA3, ACAT1, ACBD3, ACTB, ACTN1, ACTR1A, ACVR1, ADAM17, ADAMTS13, ADK, ADM, ADORA2A, AEN, AGFG1, AGPAT4, AKAP10, AKT1, AKTIP, ALCAM, ALDH1B1, ALDH3A2, ALDOA, ALDOC, ALMS1, AMOT, AMPD3, ANAPC5, ANGEL1, ANLN, ANP32E, ANTXR2, APAF1, APBA1, APC, APOC1, APOOL, APRT, AR, ARAP2, ARHGAP32, ARHGAP4, ARHGEF3, ARHGEF40, ARLN, ARMC7, ARMC8, ARMCX6, ART3, ASPH, ATAT1, ATG2A, ATL1, ATOX1, ATP11C, ATP6V0A1, ATP6V0D1, ATP6V1B1, ATP7A, ATRX, AUH, AUNIP, AUTS2, B3GALNT1, BAG2, BAG5, BAIAP2L1, BATF3, BAX, BAZ1A, BCAT1, BCKDHA, BCL2L2, BCORL1, BDH2, BEX1, BIK, BIRC5, BLMH, BLTP1, BLVRB, BMAL2, BMPER, BNIP3, BNIP3L, BTBD7, BUB1, BUB1B, C19orf12, C3orf18, CACNA2D1, CAPN2, CAPZA1, CASP2, CASP8AP2, CAT, CBX5, CCDC150, CCDC28A, CCNB1, CCND1, CCND3, CCT5, CD70, CD74, CD9, CDC25A, CDC25C, CDC42, CDC45, CDC7, CDCA2, CDCA7, CDK16, CDK2AP1, CDKN2B, CDKN2D, CDKN3, CEBPD, CECR2, CELF2, CENPE, CENPP, CEP55, CETN3, CFDP1, CHAF1B, CHCHD3, CHEK1, CHEK2, CHERP, CHM, CHMP1A, CHMP3, CHMP4B, CHRDL1, CHRNA5, CILK1, CNPPD1, CNTROB, COL18A1, COL27A1, COMMD7, COX11, CPEB2, CPSF2, CRACR2B, CRIM1, CRIP1, CRIP2, CRY1, CSNK1A1, CSNK2A1, CSPG5, CSRNP1, CSRP1, CTAG2, CTPS1, CTSA, CTSD, CUL1, CYC1, CYP2R1, DACH1, DAP, DCK, DCT, DDX23, DEDD, DEMA1, DENND2B, DENND3, DENND6A, DERL1, DFFA, DGKD, DGKE, DHCR7, DHX15, DLD, DNAJC19, DNMT3A, DOCK1, DOCK9, DOHH, DPM2, DRC9, DSCAM, DTNB, DUSP16, DUT, DYNC1LI2, DYNLL1, DYNLT3, DYRK3, E2F1, EDEM2, EFCAB11, EFEMP2, EFNA4, EGFL7, EGLN3, EGR2, EID2, EIF1, EIF1B, EIF2B2, EIF4B, EIF4G3, ELOC, ELOVL6, ENDOD1, ENO2, EOLA2, EPS15, ERLIN2, ERN1, ESCO2, EVL, EXOSC2, EYA3, EZR, F3, FAAH, FAM110A, FAM131B, FBXL5, FBXL6, FBXW7, FDX1, FDXR, FGFR4, FHOD1, FIGNL1, FKBP4, FLNB, FLYWCH2, FOSL1, FOXD1, FOXN3, FOXO1, FTL, FYB1, G3BP1, G6PC3, GABARAPL1, GALK2, GAMT, GARRE1, GCH1, GID8, GIMAP5, GLIS3, GMCL1, GMNN, GNAI2, GNL3, GORASP2, GPI, GPM6A, GRIA3, GRN, GSK3B, GSN, GSTA4, GUCD1, GUCY1B1, H2AX, H2BC17, HACL2, HADHA, HAPLN2, HAS3, HASPIN, HAX1, HCLS1, HDAC1, HDAC6, HDAC9, HDLBP, HELLS, HIF1A, HK2, HLTF, HMGB2, HMGCR, HMX1, HNRNPA1, HNRNPH1, HPS4, HS3ST3B1, HSPA13, HSPA5, HSPBP1, HSPD1, ICAM3, ID1, ID2, IDH2, IFI30, IFNGR2, IFT27, IFT70A, IGF1R, IGFBP4, IGFLR1, IL10RB, ILF2, ILF3, INTS5, IPO5, ITFG2, ITSN1, IVNS1ABP, JAG1, JAM3, JARID2, JPT1, JUN, KATNA1, KCNN2, KCNN4, KDM5A, KHDRBS1, KHSRP, KIF11, KIF20A, KIF4B, KIFC1, KIT, KLF10, KLF6, KLHL12, KPNA4, KPNB1, KRABD3, LASP1, LDLRAD4, LGALS3BP, LGALSL, LIG1, LIMD1, LIMK2, LIN9, LMAN1, LMNB1, LONP1, LPAR1, LPAR2, LPIN2, LPL, LRIG3, LRP5, LRRC28, LSAMP, LSM7, LTB4R2, LTBP1, LYPLA1, LYST, MACC1, MAFF, MAP1B, MAP2K6, MAP3K20, MAP4, MAP4K3, MAPK14, MAPK8, MAPKAPK3, MAPT, MARCKS, MATR3, MBIP, MDM2, ME3, MED1, MED12, MEF2A, MERTK, MET, METTL6, MFF, MFN1, MGP, MICB, MICU2, MID1, MINDY4, MINK1, MKNK1, MLF2, MLLT3, MMD, MMP15, MMS19, MNAT1, MRPL14, MRPL20, MRPL23, MRPS2, MSH6, MTDH, MUTYH, MXD4, MYC, MYD88, MYLIP, MYO19, MYO6, N4BP2L2, NAA15, NAA35, NAV3, NCAM1, NCAPG, NCAPG2, NCBP1, NCBP2, NCOA4, NDUFA11, NDUFB11, NDUFB5, NDUFS4, NEDD4, NELFB, NF1, NFE2L3, NFIB, NLGN2, NMT2, NOL8, NOLC1, NOP56, NOTCH4, NPC2, NQO1, NR0B1, NSG1, NUDCD2, NUP107, NUP133, NUP214, NUP35, NYNRIN, OAS3, OGA, OSBPL1A, OSMR, OXR1, P3H3, P3H4, P4HA1, PACSIN2, PAIP1, PAK3, PALM2AKAP2, PAM, PCDH18, PCF11, PCGF3, PCNA, PCYT1A, PCYT2, PDCD4, PDE3B, PDE4B, PDIA6, PDIK1L, PDK3, PDLIM5, PDP1, PECR, PEX10, PEX13, PEX14, PFAS, PFKL, PGBD4, PGD, PGLS, PGM2, PGM2L1, PHF21A, PHF5A, PHKG2, PHLDA1, PICK1, PIGW, PIK3R1, PLA2G4A, PLBD1, PLCB3, PLCD1, PLCE1, PLEC, PLEKHF2, PLEKHG2, PLEKHG3, PLOD2, PLSCR3, PLXNC1, PMAIP1, PMEL, PML, PMP22, PODXL, POLA1, POLR1D, POLR3H, PON2, POSTN, PPARGC1A, PPIB, PPIF, PPP1R8, PPP1R9B, PPP2R2B, PPP2R3A, PPP4R3A, PRCC, PRDX5, PRKAR2B, PRKD3, PROM1, PRPF4, PRRG1, PRUNE1, PSAP, PSIP1, PSMA1, PSMB8, PSMC6, PSMD1, PSMD12, PSMD13, PSMD3, PSME4, PTK2, PTPN14, PTTG1, PXMP2, QSOX1, RAB11FIP4, RAB27A, RAB2A, RAB3D, RAB6A, RAB6C, RABEP2, RAC1, RAC3, RACGAP1, RALGPS2, RANBP9, RANGAP1, RASGRP1, RASSF5, RBM14, RBM26, RBM34, RBM5, RBMS3, RC3H2, RCL1, RCOR1, REEP1, RELA, RELB, RERG, REXO2, REXO4, RFC3, RGMA, RGS14, RGS2, RHOBTB1, RIMS3, RIN2, RNASEH2C, RNF144A, RNF181, RPAIN, RPL26, RPL27A, RPL30, RPL32, RPL37, RPL4, RPL7A, RPS2, RPS6KA1, RPS6KA5, RRAGA, RRM1, RSL1D1, SAMD4A, SCAMP1, SCIN, SDC1, SDHA, SEC14L2, SEC62, SELL, SEMA3A, SEMA3B, SEMA3C, SERP1, SERPINB6, SETDB2, SF3B4, SH2B3, SHCBP1, SIGMAR1, SIK2, SIRT3, SLC16A3, SLC19A2, SLC25A14, SLC25A46, SLC26A6, SLC29A1, SLC33A1, SLC37A4, SLC40A1, SLC4A11, SLC5A3, SLC7A5, SLC9D1, SMAD4, SMAD5, SMARCA2, SMARCA5, SMARCD3, SMC4, SMIM3, SMPDL3A, SNRNP200, SNRNP70, SNRPB2, SNTB1, SNW1, SNX11, SOD3, SOX5, SP100, SPARC, SPART, SPATA18, SPP1, SRP68, SRR, SRSF12, SRSF3, SS18, SSB, ST3GAL2, ST3GAL5, STC1, STK16, STK17B, STK3, STK36, STOML1, STT3A, STXBP2, SUPT4H1, SUPT7L, SURF2, SYN3, SYNGR2, SYNRG, TAF1, TAF11, TAF5L, TAF9, TAGLN2, TBC1D13, TBC1D15, TBC1D22B, TBC1D24, TBL1X, TCERG1, TCIRG1, TCP1, TEAD2, TENT5A, TFAM, TIA1, TIAL1, TKT, TLK1, TLR2, TM4SF1, TMCC1, TMEFF2, TMEM41B, TMEM47, TMEM50B, TMPO, TNFRSF11A, TNFRSF21, TNPO2, TOPBP1, TP53, TP53RK, TP73, TPM4, TRAF3, TRAF6, TRAPPC1, TRAT1, TRIM27, TRIM28, TRIOBP, TRIP10, TSC1, TSC2, TSC22D1, TSC22D2, TSPYL4, TTC39B, TTLL3, TUBB2B, TUBGCP5, TUSC3, TXNDC15, TXNDC5, TXNIP, TXNL4A, TYK2, TYMS, UBA52, UBE2V2, UBL3, UBQLN4, UFM1, UGT8, UIMC1, UQCR11, UQCRQ, URM1, USP12, UTP14A, VCPIP1, VEGFA, VGLL4, VLDLR, VPS13D, WDR19, WDR3, WDR45, WDR46, WWOX, XPO1, XRCC4, XRN2, XYLT1, YAP1, YWHAG, YWHAQ, ZBTB38, ZBTB41, ZMIZ2, ZNF143, ZNF248, ZNF470, ZNF574, ZYX, ZZEF1
